Paper: PMC10312778
Source: Rummagene, which extracts columns of genes from supplementary tables. Genes are given as human symbols even where the study used another organism, and not in the table's order.

Column: media-1.pdf-5-CACNA1A
Caption: reproduced CaMKII- and stimulation frequency-dependent plasticity in V1 [Kirkwood et al., 1997] in adult (**Fig. S1A**)
Genes (114): CACNA1B CACNA1C CACNA1D CACNA1E CACNA1F CACNA1G CACNA1H CACNA1I CACNA1S CACNA2D1 CACNA2D2 CACNA2D3 CACNA2D4 CACNB1 CACNB2 CACNB3 CACNB4 CACNG1 CACNG2 CACNG3 CACNG4 CACNG5 CACNG6 CACNG7 CACNG8 KCNA1 KCNA10 KCNA2 KCNA3 KCNA4 KCNA5 KCNA6 KCNA7 KCNB1 KCNB2 KCNC1 KCNC2 KCNC3 KCNC4 KCND1 KCND2 KCND3 KCNF1 KCNG1 KCNG2 KCNG3 KCNG4 KCNH1 KCNH2 KCNH3 KCNH4 KCNH5 KCNH6 KCNH7 KCNH8 KCNJ1 KCNJ10 KCNJ11 KCNJ12 KCNJ13 KCNJ14 KCNJ15 KCNJ16 KCNJ17 KCNJ2 KCNJ3 KCNJ4 KCNJ5 KCNJ6 KCNJ8 KCNJ9 KCNK1 KCNK10 KCNK12 KCNK13 KCNK15 KCNK16 KCNK17 KCNK18 KCNK2 KCNK3 KCNK4 KCNK5 KCNK6 KCNK7 KCNK9 KCNN1 KCNN2 KCNN3 KCNN4 KCNQ1 KCNQ2 KCNQ3 KCNQ4 KCNQ5 KCNS1 KCNS2 KCNS3 KCNT1 KCNT2 SCN10A SCN11A SCN1A SCN1B SCN2A SCN2B SCN3A SCN3B SCN4A SCN4B SCN5A SCN7A SCN8A SCN9A

Column: media-1.pdf-5-KCNU1
Caption: reproduced CaMKII- and stimulation frequency-dependent plasticity in V1 [Kirkwood et al., 1997] in adult (**Fig. S1A**)
Genes (101): ATP2A1 ATP2A2 ATP2A3 ATP2B1 ATP2B2 ATP2B3 ATP2B4 ATP2C1 ATP2C2 CATSPER1 CATSPER2 CATSPER3 CATSPER4 CATSPERB CATSPERD CATSPERE CATSPERG CATSPERZ GRIA1 GRIA2 GRIA3 GRIA4 GRID1 GRID2 GRID2IP HCN1 HCN2 HCN3 HCN4 ITPR1 ITPR2 ITPR3 ITPRIP KCNAB1 KCNAB2 KCNAB3 KCNE1 KCNE2 KCNE3 KCNE4 KCNE5 KCNIP1 KCNIP2 KCNIP3 KCNIP4 KCNMA1 KCNMB1 KCNMB2 KCNMB3 KCNMB4 KCNV1 KCNV2 NKAIN1 NKAIN2 NKAIN3 NKAIN4 SLC12A1 SLC12A2 SLC12A3 SLC12A4 SLC12A5 SLC12A6 SLC12A7 SLC12A8 SLC12A9 SLC24A1 SLC24A2 SLC24A3 SLC24A4 SLC24A5 SLC32A1 SLC44A1 SLC44A2 SLC44A3 SLC44A4 SLC44A5 SLC8A1 SLC8A2 SLC8A3 SLC8B1 TRPC1 TRPC3 TRPC4 TRPC4AP TRPC5 TRPC6 TRPC7 TRPM1 TRPM2 TRPM3 TRPM4 TRPM5 TRPM6 TRPM7 TRPM8 TRPV1 TRPV2 TRPV3 TRPV4 TRPV5 TRPV6

Column: media-1.pdf-5-GRIN1
Caption: reproduced CaMKII- and stimulation frequency-dependent plasticity in V1 [Kirkwood et al., 1997] in adult (**Fig. S1A**)
Genes (110): ADCY1 ADCY10 ADCY2 ADCY3 ADCY4 ADCY5 ADCY6 ADCY7 ADCY8 ADCY9 AKAP1 AKAP10 AKAP11 AKAP12 AKAP13 AKAP14 AKAP17A AKAP3 AKAP4 AKAP5 AKAP6 AKAP7 AKAP8 AKAP9 CAMK2A CAMK2B CAMK2D CAMK2G CHRNA1 CHRNA10 CHRNA2 CHRNA3 CHRNA4 CHRNA5 CHRNA6 CHRNA7 CHRNA9 CHRNB1 CHRNB2 CHRNB3 CHRNB4 CHRND CHRNE CHRNG GABBR1 GABBR2 GABRA1 GABRA2 GABRA3 GABRA4 GABRA5 GABRA6 GABRB1 GABRB2 GABRB3 GABRD GABRE GABRG1 GABRG2 GABRG3 GABRP GABRQ GABRR1 GABRR2 GABRR3 GRIN2A GRIN2B GRIN2C GRIN2D GRIN3A GRIN3B GRM1 GRM2 GRM3 GRM4 GRM5 PALM2AKAP2 PLCB1 PLCB2 PLCB3 PLCB4 PLCD1 PLCD3 PLCD4 PLCE1 PLCG1 PLCG2 PLCH1 PRKACA PRKACB PRKACG PRKAR1A PRKAR1B PRKAR2A PRKAR2B PRKCA PRKCB PRKCD PRKCE PRKCG PRKCH PRKCI PRKCQ PRKCZ PRKD1 PRKD2 PRKD3 PRKG1 PRKG2 SPHKAP

Column: media-1.pdf-5-PLCH2
Caption: reproduced CaMKII- and stimulation frequency-dependent plasticity in V1 [Kirkwood et al., 1997] in adult (**Fig. S1A**)
Genes (104): ADRA1A ADRA1B ADRA1D ADRA2A ADRA2B ADRA2C ADRB1 ADRB2 ADRB3 ANP32A ANP32B ANP32D ANP32E ATF4 CALM1 CALM2 CALM3 CALN1 CREB1 CREB3 CREB3L1 CREB3L2 CREB3L3 CREB3L4 CREB5 CREBL2 DRD1 DRD2 DRD3 DRD4 DRD5 GNA11 GNA12 GNA13 GNA14 GNA15 GNAI1 GNAI2 GNAI3 GNAL GNAO1 GNAQ GNAS GNAZ GNB1 GNB1L GNB2 GNB3 GNB4 GNB5 GNG10 GNG11 GNG12 GNG13 GNG14 GNG2 GNG3 GNG4 GNG5 GNG7 GNG8 GPS1 GPS2 GPSM1 GPSM2 GPSM3 HTR1A HTR1B HTR1D HTR1E HTR1F HTR2A HTR2B HTR2C HTR3A HTR3B HTR3C HTR3D HTR3E PLCL1 PLCL2 RGS1 RGS10 RGS11 RGS12 RGS13 RGS14 RGS16 RGS17 RGS18 RGS19 RGS2 RGS20 RGS21 RGS22 RGS3 RGS4 RGS5 RGS6 RGS7 RGS7BP RGS8 RGS9 RGS9BP

Column: media-1.pdf-5-HTR4
Caption: reproduced CaMKII- and stimulation frequency-dependent plasticity in V1 [Kirkwood et al., 1997] in adult (**Fig. S1A**)
Genes (112): CALB1 CALB2 CHRM1 CHRM2 CHRM3 CHRM4 CHRM5 DGKA DGKB DGKD DGKE DGKG DGKH DGKI DGKK HTR5A HTR6 HTR7 NRGN OPRD1 OPRK1 OPRL1 OPRM1 OPRPN PDE10A PDE11A PDE1A PDE1B PDE1C PDE2A PDE3A PDE3B PDE4A PDE4B PDE4C PDE4D PDE4DIP PDE5A PDE6A PDE6B PDE6C PDE6D PDE6G PDE6H PDE7A PDE7B PDE8A PDE8B PDE9A PHACTR1 PHACTR2 PHACTR3 PHACTR4 PPP1CA PPP1CB PPP1CC PPP1R10 PPP1R11 PPP1R12A PPP1R12B PPP1R12C PPP1R13B PPP1R13L PPP1R14A PPP1R14B PPP1R14C PPP1R14D PPP1R15A PPP1R15B PPP1R16A PPP1R16B PPP1R1A PPP1R1B PPP1R1C PPP1R2 PPP1R2B PPP1R2C PPP1R3A PPP1R3B PPP1R3C PPP1R3D PPP1R3E PPP1R3F PPP1R3G PPP1R7 PPP1R8 PPP1R9A PPP1R9B PPP2CA PPP2CB PPP2R1A PPP2R1B PPP2R2A PPP2R2B PPP2R2C PPP2R2D PPP2R3A PPP2R3B PPP2R3C PPP2R5A PPP2R5B PPP2R5C PPP2R5D PPP2R5E PPP3CA PPP3CB PPP3CC PPP3R1 PPP3R2 PTPA RAPGEF3 S100G

Column: media-1.pdf-6-DGKQ
Caption: reproduced CaMKII- and stimulation frequency-dependent plasticity in V1 [Kirkwood et al., 1997] in adult (**Fig. S1A**)
Genes (83): AKT1 AKT1S1 AKT2 AKT3 AKTIP CDK5 CDK5R1 CDK5R2 CDK5RAP1 CDK5RAP2 CDK5RAP3 CLK1 CLK2 CLK3 CLK4 CLTA CLTB CLTC CLTCL1 CLTRN CSNK1A1 CSNK1A1L CSNK1D CSNK1E CSNK1G1 CSNK1G2 CSNK1G3 CSNK2A1 CSNK2A2 CSNK2A3 CSNK2B DGKZ DLG1 DLG2 DLG3 DLG4 DLG5 DLGAP1 DLGAP2 DLGAP3 DLGAP4 DLGAP5 NBEA NBEAL1 NBEAL2 NOS1 NOS1AP NOS2 NOS3 NOSIP NOSTRIN NUCB1 NUCB2 OPCML PITPNA PITPNB PITPNC1 PITPNM1 PITPNM2 PITPNM3 PLA2G10 PLA2G12A PLA2G12B PLA2G15 PLA2G2A PLA2G2C PLA2G2D PLA2G2E PLA2G2F PLA2G3 PLA2G4A PLA2G4B PLA2G4C PLA2G4D PLA2G4E PLA2G4F PLA2G5 PLA2G6 PLA2G7 PLA2R1 SCGN SRR SYNGAP1

Column: nihpp-2023.06.14.544920v1.pdf-3-Unnamed_0
Genes (11): CALB2 DGKI DGKZ GNAI2 GRM1 NRGN PDE4B PPP1CC PRKCB SLC8A1 SLC8A3

Column: nihpp-2023.06.14.544920v1.pdf-3-A2
Genes (8): CAMK2B DGKG DGKH GNAQ PLA2G4A PPP1CA PRKAR2A PRKCA

Column: nihpp-2023.06.14.544920v1.pdf-4-Unnamed_0
Genes (6): CACNA1C CACNA1D CACNA1I HCN1 KCNB1 KCNQ3

Column: nihpp-2023.06.14.544920v1.pdf-4-B2
Genes (7): CACNA1C CACNA1D HCN1 KCND3 KCNK4 SCN1B SCN9A
